Paper: PMC3014418
Gene lists read by software from the paper's tables and supplementary files (Rummagene). Names were converted to human gene symbols, whatever the organism studied; row order is not kept.

Column: v1.xml-TABLE_1-Gene
Genes (12): ACTA2, ACTG2, APOD, ARL1, COL6A2, GSN, MYL9, RPS6, SMARCB1, TAGLN, TPM2, TPT1
